Paper: PMC6771956
Source: Rummagene, which extracts columns of genes from supplementary tables. Genes are given as human symbols even where the study used another organism, and not in the table's order.

Column: JCP-234-23785-s001.docx-0-DEGs
Caption: Supporting information  Click here for additional data file
Genes (30): WNT5A, ADAM28, LSAMP, SNRPE, N4BP2L2, TXN, RCBTB2, CNTN5, CSGALNACT1, VCAM1, CKS2, LUM, TMEM156, GRAMD1C, HLA-DPA1, RB1, TRIO, TFEC, NCAM1, ENO2, TF, CYP1B1, CHRDL1, H1-2, DCN, VCAN, CHL1, CTSW, CD36, DENND2D
